Paper: PMC3430562
Gene lists read by software from the paper's tables and supplementary files (Rummagene). Names were converted to human gene symbols, whatever the organism studied; row order is not kept.

Column: 1297-9686-44-20.pdf-3-Primer_name; 1297-9686-44-20.nxml--Primer_name
Caption: of gene expression may differ between the two strains, they were analysed separately (Table **9**)  Regression of gene expression on plasma lipid levelsHMGCRLDLFDFT1DHCR7SQLEABCG5
Genes (8): ABCG5, ABCG8, APOA1, DHCR7, FDFT1, GAPDH, HMGCR, SQLE

Column: 1297-9686-44-20.nxml--Gene
Caption: of gene expression may differ between the two strains, they were analysed separately (Table **9**)  Regression of gene expression on plasma lipid levelsHMGCRLDLFDFT1DHCR7SQLEABCG5
Genes (6): ABCG5, ABCG8, DHCR7, FDFT1, HMGCR, SQLE

Column: 1297-9686-44-20.nxml--mRNA_expression
Caption: of gene expression may differ between the two strains, they were analysed separately (Table **9**)  Regression of gene expression on plasma lipid levelsHMGCRLDLFDFT1DHCR7SQLEABCG5
Genes (5): ABCG5, DHCR7, FDFT1, HMGCR, SQLE
